Paper: PMC4749955
Source: Rummagene, which extracts columns of genes from supplementary tables. Genes are given as human symbols even where the study used another organism, and not in the table's order.

Column: ncomms10577-s3.xlsx-Sheet1-Unnamed_3; ncomms10577-s4.xlsx-results_AllModels_443FDRsigCpGs-Unnamed_3; ncomms10577-s2.xlsx-Sheet1-Unnamed_3
Caption: Supplementary Data 2Meta-analysis of the association between maternal plasma folate during pregnancy and DNA methylation in newborns: CpGs statistically significant after FDR correction in covariate adjusted models, sorted by chromosome and position. For comparison results from unadjusted and cell type adjusted meta-analyses are also presented
Genes (198): CCDC166, SLCO2B1, IGDCC4, ELP3, CCDC9, TBX3, CFB, CLDN6, OR4L1, PAX6, AJAP1, CNTNAP5, BCL7A, COPZ1, FOXA2, KLHL35, PCP2, KCNA1, CDO1, MC3R, CIMAP1A, ZNF570, IDH3B, PTGER3, EPS8L3, DCC, SLC16A12, CFL1, PRPH, GRIN1, EARS2, GLI4, LRIT2, SNRPN, TMEM200C, OR1F1, BOD1L2, KCNV1, CNST, BPGM, PRR30, GOLGA3, PPP1R3G, SFSWAP, WDR24, OPCML, DRC5, WNT3A, NOXO1, SYT5, COL13A1, TNS3, LHX1, DDX52, FLYWCH2, AP3B2, OCA2, TEKT2, ESM1, CKM, OR2W1, ZACN, ROBO3, STMN2, SEC14L3, PCDHB6, GLI2, PLEKHD1, CLSTN2, THBS2, PABPC3, ZC3H14, TMEM138, FIGLA, SACK1H, CES1, CHRD, ADCY8, ROPN1, SARM1, ZNF502, MED24, DEFB116, NCAPH, SLC39A7, CCNG2, EBF3, GJA3, ATP5F1D, ABHD11, YBX2, ASCL4, PPIE, NPAS4, TRIM61, CRHR1, FIS1, MAP3K10, EIF3L, HES3, C1orf35, KREMEN2, DEFB115, CHFR, LMO1, PANX2, CBLN2, FZD5, PRR18, TEKTL1, ZNF718, GNG7, LRRC26, DKK1, PRG3, APC2, FBXL18, PTX4, CYP4Z1, CACNG2, DEFB125, DRAP1, TTC34, LAMP5, RASA3, CACNA1C, TRIM41, FAHD1, ZNF860, IHH, NTF4, TENM4, OGDH, CDIPT, KLK4, MLLT1, PRR23E, REEP1, RNF207, CSMD1, RNF180, CHODL, RGCC, LMX1B, ZSWIM4, IHO1, ALX3, ADGRB2, SUMF1, BICDL2, ZNF613, LTO1, SELENOV, ECSIT, NR2E1, ATP8B3, ARC, FAM24A, KCNJ9, PISD, OR1A2, GABBR1, NEUROG1, TTYH3, PCSK9, LRIF1, OR4K2, ANAPC7, C4orf17, PTHLH, MINDY4, SLC39A3, ZNF638, ZZEF1, IQCE, WDR37, GRIN2B, MAP2K3, CELF6, DRD5, KRT28, CUX2, GABRG3, DDOST, USP29, SCGB1D4, GRM8, CPLX1, NDUFA13, CDC16, TPTE, OR1E1, CCDC177, ZBTB32, POLR3A, GSG1L, QTRT1, PRSS21

Column: ncomms10577-s3.xlsx-Sheet1-Unnamed_5; ncomms10577-s4.xlsx-results_AllModels_443FDRsigCpGs-Unnamed_6; ncomms10577-s2.xlsx-Sheet1-Unnamed_6
Genes (253): NR2E1, QTRT1, ZNF638, ABHD11, KLHL35, PXDC1, SLC39A3, CIMAP1A, KIZ, RASA3, FZD10, PRPH, NDUFA13, CCDC166, EBF3, BPGM, ZSWIM4, RGCC, NPAS4, GABBR1, TNS3, GABRG3, ALX3, TPTE, GRM8, ZNF735, CCDC9, PCSK9, DKK1, FIGLA, LRRC26, ZNF248, BICDL2, SNAP47, CFB, TTC34, OR4L1, THBS2, DDX52, CTRB2, CCT8L2, DCC, SPRY2, SNRPN, OGDH, PTPRU, OR1E1, ZNF596, KCNA1, IHO1, AATF, CLDN6, REEP1, PRDM13, ZNF613, LMO1, ADGRB2, SLCO2B1, OPCML, CLMN, PRR18, CWH43, TRABD2B, SFSWAP, AP3B2, GLI2, DDOST, COL13A1, GRIN1, ALG10, DRAP1, GSG1L, PTHLH, DEFB115, EMX2, ADRA2C, PAX6, DRC5, ADCY8, IGDCC4, SLC39A7, OSBPL7, FZD5, PANX2, LRIT2, CDIPT, PSPH, RNF180, ZNF718, ATP8B3, C1orf35, PTGER3, EARS2, OCA2, OR1F1, SARM1, ROBO3, LRIF1, CDC16, TBX3, NEUROG1, LHX1, ZNF502, KRT28, IQCE, C4orf17, CFL1, IHH, CNPY1, BCL7A, WDR24, IDH3B, LMX1B, ZNF860, APC2, SCGB1D4, PPIE, FBXL18, TMEM200C, MMEL1, NCAPH, DEFB116, CUX2, PLEKHD1, MINDY4, OR4K2, FRMD6, PPP1R3G, ROPN1, FIS1, PADI2, CES1, MICU2, WSB1, DEFB125, PCDHB6, TMEM138, ULBP2, KCNV1, MED24, SEC14L3, POLR3A, VMA22, TENM4, GLI4, USP29, CBLN2, ECSIT, KLK4, TMEM18, FLYWCH2, CKM, TEKTL1, ZNF267, FAM24A, PCP2, RNF207, ADAMTS2, CHFR, TEKT2, CHRD, EPS8L3, GJA3, PABPC3, SALL1, OTOP1, FOXN3, COPZ1, SYT5, PRSS21, PARP11, ATP5F1D, GNG7, TRIM61, ZC3H14, PRDM1, MAP3K10, LTO1, CHODL, GLRX3, CNTNAP5, FBRSL1, MC3R, RPA1, CSMD1, ARC, CCDC177, OR2W1, ESM1, FAM193A, HES3, GRIN2B, NTF4, ELP3, CYP4Z1, INS-IGF2, LAMP5, ZNF727, C6orf52, ZBTB32, TRIM41, SACK1H, FAHD1, NOXO1, STMN2, PRR23E, MAP2K3, MKI67, SOX14, UNC93B1, PTX4, MLLT1, KREMEN2, CNST, CACNG2, PISD, CACNA1C, YBX2, KCNJ9, KIF26A, CLSTN2, CPLX1, ZACN, ASCL4, TTYH3, WDR37, CCNG2, EIF3L, AJAP1, SELENOV, CDO1, WNT3A, ZZEF1, ANAPC7, POTEA, ZNF570, GNAI1, MAP4K3, CELF6, PRR30, SUMF1, GOLGA3, PRG3, ONECUT1, SLC16A12, KLHL18, DRD5, OR1A2, FOXA2, BOD1L2, CRHR1, ANKRD30BL, ARRDC4

Column: ncomms10577.nxml--Gene
Caption: where at least one CpG was within the gene, were prioritized for further discussion (**Table 2**)  Selected loci with differential methylation in cord blood in relation to maternal folateGRM8SLC16A12OPCMLPRPHPRSS21LHX1APC2KLK4
Genes (8): PRPH, GRM8, KLK4, PRSS21, OPCML, APC2, LHX1, SLC16A12
